Paper: PMC10245544
Gene lists read by software from the paper's tables and supplementary files (Rummagene). Names were converted to human gene symbols, whatever the organism studied; row order is not kept.

Column: 13287_2023_Article_3385.pdf-20-CD2
Genes (6): ROR1, CD209, CD63, ITGA5, CD9, CD40

Column: 13287_2023_Article_3385.pdf-22-CD3; 13287_2023_Article_3385.pdf-22-CD3_1
Genes (9): CD4, CD9, ITGA5, CD8A, CD209, CD2, ROR1, CD19, NCAM1

Column: 13287_2023_Article_3385.pdf-22-CD4
Genes (8): NCAM1, CD2, ROR1, CD19, CD9, CD209, CD8A, ITGA5
